Gene lists read by software from the paper's tables and supplementary files (Rummagene). Names were converted to human gene symbols, whatever the organism studied; row order is not kept.

Genes (28): CCL8 CXCL10 DEFB1 GBP4 HERC5 HERC6 HES4 IFI27 IFI35 IFI44L IFIT1 IFIT2 IFIT3 IFITM1 IFITM2 IFITM3 IFNA2 IFNB1 ISG20 NCOA7 OAS2 OASL RIGI RSAD2 SAMD9 TENT5A TNFSF10 TNFSF13B
Column: Table_2.xlsx-H1N1-infected_monocyte-ATF3
Caption: overlapped DEGs were significantly regulated in H1N1-infected monocytes, monocyte-derived DCs, and neutrophils, respectively ( **Supplementary File 2**)  Click here for additional data file

Genes (52): CCL3 CCL3L1 CCL3L3 CCL5 CD38 CD40 CD69 CD80 COXFA4L3 CXCL10 CXCL11 CXCL8 CXCL9 GBP1 GBP4 GCH1 HELZ2 HERC5 HESX1 HK2 HSPA1A HSPA1B IFI27 IFIT1 IFIT2 IFIT3 IFITM3 IFNA10 IFNA13 IFNA16 IFNB1 IFNL1 IFNL2 IFNL3 IL6 LILRA5 MXD4 MYOF NEXN NT5C3A OASL PDGFRL PMAIP1 PTGS2 RNF144B RSAD2 SLAMF7 SLC25A24 TNF TNFSF10 USP18 WARS1
Column: Table_2.xlsx-H1N1-infected_DCs-BTG3
Caption: overlapped DEGs were significantly regulated in H1N1-infected monocytes, monocyte-derived DCs, and neutrophils, respectively ( **Supplementary File 2**)  Click here for additional data file

Genes (33): CCL4 CD274 CD69 DDX60 DHX58 DTX3L EIF2AK2 EPSTI1 EXOSC9 HERC5 HERC6 IFI35 IFI44 IFI44L IFIH1 IFIT1 IFIT3 ISG15 LAMP3 LAP3 OASL PI4K2B PLSCR1 PML PNPT1 RSAD2 SAMHD1 STAP1 TMEM62 TREX1 TRIB2 TRIM14 USP18
Column: Table_2.xlsx-H1N1-infected_Neutrophils-BST2
Caption: overlapped DEGs were significantly regulated in H1N1-infected monocytes, monocyte-derived DCs, and neutrophils, respectively ( **Supplementary File 2**)  Click here for additional data file

Genes (62): BATF2 CCL5 CD274 CXCL10 DDX60L DHX58 DTX3L EIF2AK2 FOLR2 GBP1 GBP4 HERC5 IDO1 IFI16 IFI27 IFI35 IFI44 IFI44L IFI6 IFIH1 IFIT1 IFIT2 IFIT3 IFIT5 IFITM1 IFITM2 IFITM3 IL6 INHBA IRF7 IRF9 ISG15 LAMP3 LGALS9C MT1B MT1E MT1H MT2A MX1 MX2 OAS1 OAS2 OAS3 OASL PARP12 PARP14 PARP9 PNPT1 PSMB9 RSAD2 RTP4 SAMD9 SAMD9L SLC15A3 SP110 STAT1 TAP1 TRIM14 TRIM22 UBE2L6 USP18 XAF1
Column: Table_1.xlsx-commeGene_Calu_H1N1_24h-APOL6
Caption: h post-infection (hpi). In addition, at 24 hpi, there were 66 overlapping DEGs ( **Supplementary File 1**)  Click here for additional data file

Genes (152): ACTA1 ACVR1C ADCY10 AGER ALB ALDH8A1 AMOTL2 AMPD1 ANKRD37 AOC3 ARRDC3 ATAD2 AVIL BATF2 BRCA1 C1orf162 CATSPERT CCL5 CCRL2 CEP72 CH25H CKMT2 CLCF1 CLDN4 CPLX4 CPT1C CREBRF CRTAM CRYBA1 CTTNBP2NL CX3CR1 CXCL10 CXCL11 CXCL9 CYTH2 DNAJB4 DOCK10 DOK7 DZIP1L E2F2 EEPD1 EGR1 ERICH3 ESCO2 EXO1 FAM184A FANCM FAP FBXW10 FIGN FOXD2 FRZB FUT1 GAGE7 GARIN1B GCG GJB7 HKDC1 HSPA6 ICAM4 IFI44 IFI44L IFIH1 IFIT1 IFIT2 IFIT3 IFITM1 IFNA8 IFNB1 IFNL1 IFNL2 IFNL3 IFT140 IL17F IL4 IL6 INSL5 JAML KIF13B KLRC1 KLRC3 KLRC4 KRT26 KRT31 KRT34 KRT6C KRTDAP LEAP2 LFNG LHX1 LIF LYPD6 MGARP MMP16 MSH4 MUC5AC MX1 MX2 MYRFL NHERF4 NR4A3 OAS2 OR8D1 PACSIN1 PAGE2 PCF11 PLEKHA7 PLGLB1 PLK3 PPBP PPM1K PPP1R10 PRPH PYGM RAD54B RASAL1 RASL10A RASSF9 RFPL1 RFPL2 RGS16 RIPOR3 RSAD2 SEMA7A SERPINB9 SIX4 SLC16A3 SLC1A3 SLC20A1 SLC25A25 SLC52A3 SLF1 SNAI3 SPATS1 SPDYA SPMAP1 SYNPO2L TAC3 TMCO2 TMEM106A TOR4A TRERF1 TRIM43 UBQLNL USP18 VEGFD XAF1 ZBP1 ZBTB1 ZBTB3 ZFP2 ZNF560
Column: Table_1.xlsx-commeGene_H5N1_12H-SOST
Caption: h post-infection (hpi). In addition, at 24 hpi, there were 66 overlapping DEGs ( **Supplementary File 1**)  Click here for additional data file

Genes (2144): AARS1 ABCA3 ABCA4 ABCB6 ABCB8 ABCC1 ABCD1 ABCF1 ABCF2 ABCG5 ABHD11 ABI3BP ABL1 ABL2 ACAD9 ACADS ACCS ACO1 ACOX3 ACSF2 ACSL3 ACSM2B ACSM5 ACTA1 ACTG1 ACTG2 ACTL7B ACTN3 ACTN4 ACVR1 ACVR1C ADAM32 ADAM8 ADAMTS1 ADAMTS6 ADAP2 ADCK1 ADCK5 ADCY10 ADCY6 ADCY7 ADGRB2 ADGRF1 ADGRG1 ADM ADPRS ADRA1B ADSS2 AEBP2 AEN AFAP1 AGAP1 AGER AGFG1 AGFG2 AGK AGPAT4 AGRN AHNAK2 AHSA1 AKAP11 ALB ALDH1A3 ALDH1L1 ALDH5A1 ALDH8A1 ALDOC ALG10 ALLC ALMS1 ALOX15B ALOX5 AMER1 AMIGO2 AMOT AMPD1 AMPD3 ANAPC15 ANAPC4 ANGEL1 ANGPT2 ANK3 ANKAR ANKHD1-EIF4EBP3 ANKRD10 ANKRD16 ANKRD23 ANKRD35 ANKS6 ANKZF1 ANO7 ANO8 ANXA11 AOC2 AOC3 AOX1 AP1G2 AP1M1 AP2A2 AP3M2 AP4B1 AP5S1 APBB1IP APBB2 APEX2 APMAP APOBEC3C APOC1 APPL1 ARAP3 ARC AREG AREL1 ARFGAP1 ARFGAP3 ARFGEF1 ARFGEF3 ARFIP1 ARFIP2 ARHGAP10 ARHGAP11A ARHGAP18 ARHGAP27 ARHGEF16 ARHGEF17 ARHGEF18 ARHGEF19 ARHGEF2 ARHGEF28 ARHGEF4 ARHGEF5 ARHGEF7 ARID3B ARID4B ARID5A ARL15 ARL8A ARMC9 ARMCX5 ARNT ARRDC1 ARSL ASB13 ASB5 ASCL3 ATAD2B ATG16L2 ATG2A ATG9A ATOSA ATP13A1 ATP1A1 ATP1A3 ATP1A4 ATP1B2 ATP2A3 ATP2B3 ATP2C2 ATP7B ATP9A ATP9B ATPAF2 ATPSCKMT ATXN1 AUH AUNIP AURKC AVIL B3GALT4 B3GALT5 B3GALT6 B3GNT3 B3GNT4 B3GNT9 B4GALNT1 B9D2 BAAT BAG3 BANK1 BATF2 BBLN BBS12 BBS9 BCAS1 BCAS4 BCKDK BCL6 BCL7C BDH1 BEND5 BEST2 BEST4 BIK BLCAP BLOC1S4 BLOC1S5 BNIPL BORCS5 BORCS6 BRME1 BRPF3 BTBD10 BTBD9 BTG2 BTN1A1 BUB1B C11orf52 C12orf60 C17orf100 C17orf78 C18orf54 C19orf18 C1QTNF2 C1QTNF3 C1R C1S C1orf116 C1orf159 C1orf162 C1orf35 C1orf52 C1orf74 C21orf58 C22orf15 C22orf39 C2CD3 C2orf42 C3 C6orf15 C7 C9orf72 CACNA1G CAD CALCOCO1 CALHM6 CANT1 CAPN1 CAPN10 CARD10 CARMIL1 CARMIL2 CASC3 CASD1 CASP10 CASP12 CASP9 CASS4 CATSPERT CBLC CBS CBX7 CC2D1A CC2D1B CCDC116 CCDC117 CCDC120 CCDC122 CCDC127 CCDC146 CCDC181 CCDC22 CCDC40 CCDC71 CCDC74B CCDC88C CCDC97 CCDC9B CCL17 CCL4 CCL5 CCNB1 CCNB2 CCNJL CCNP CCPG1 CCR7 CCRL2 CCT4 CD109 CD14 CD163L1 CD274 CD2BP2 CD44 CD58 CD69 CD86 CDC42BPB CDC42SE2 CDC7 CDCA4 CDCA7 CDCA7L CDH1 CDH16 CDH18 CDIP1 CDK5RAP2 CDK5RAP3 CDK6 CDK9 CDKL3 CDKN1C CDO1 CDON CDPF1 CDS2 CEBPB CENPA CENPE CENPF CENPT CEP162 CEP192 CEP250 CEP72 CFAP53 CFAP97 CFI CFP CFTR CGN CGNL1 CH25H CHAF1A CHFR CHIC1 CHKB CHMP1A CHMP6 CHMP7 CHP2 CHPF CHRD CHRNA10 CHST3 CHST4 CHST9 CHTF18 CIAO3 CIT CITED2 CITED4 CKAP2 CKMT2 CLCF1 CLCN1 CLCN2 CLCN5 CLCN6 CLCN7 CLDN23 CLDN3 CLDN4 CLDN6 CLEC16A CLEC4M CLIC3 CLIP2 CLIP4 CLK1 CLMN CLPB CLRN3 CLSTN1 CMTM2 CMTM7 CMTR1 CNDP1 COBLL1 COG1 COG5 COG8 COL10A1 COL11A2 COL18A1 COL2A1 COL4A3 COL4A4 COL4A5 COLGALT2 COMMD5 COP1 COPB1 COQ10A CORO1A COX10 CPE CPEB3 CPEB4 CPLX4 CPN1 CPNE4 CPOX CPSF1 CPSF4 CPT1A CPT1C CRACDL CREB3L2 CREBRF CREBZF CREM CRNKL1 CRTAM CRYAB CRYBA1 CRYBA2 CRYBG2 CSAG1 CSAG2 CSF3 CSH1 CSTF2T CTDSP1 CTNND1 CTPS1 CTSA CTTNBP2 CTTNBP2NL CUTC CWF19L2 CX3CR1 CXCL10 CXCL11 CXCL2 CXCL3 CXCL8 CXCL9 CXCR4 CYB561D2 CYBC1 CYP1A2 CYP27B1 CYP2R1 CYP4F3 CYP51A1 CYREN CYTH1 D2HGDH DACT3 DAND5 DBN1 DCP1A DCP1B DCTN5 DCUN1D2 DCUN1D4 DDAH2 DDB1 DDN DDR2 DDX18 DDX20 DDX27 DDX28 DDX47 DDX56 DDX60L DENND11 DENND3 DEPDC1B DGCR2 DGKQ DGLUCY DHCR24 DHCR7 DHRS13 DHRS3 DHX32 DHX36 DHX37 DHX58 DIAPH1 DIP2A DISC1 DKK1 DKK4 DLG5 DLGAP5 DLK2 DLST DLX1 DMAP1 DMD DMP1 DNAAF3 DNAAF5 DNAH10 DNAH11 DNAH5 DNAJA3 DNAJB12 DNAJB4 DNAJB5 DNAJC1 DNAJC16 DNAJC18 DNAJC30 DNAJC5 DNM2 DNM3 DNMT1 DNMT3A DOCK1 DOK3 DOK7 DOLK DONSON DOP1A DOP1B DPP3 DQX1 DRC4 DSG3 DTD2 DTNBP1 DTWD2 DTX4 DVL2 DYNC1H1 DYNC1I2 DYNC2H1 DYNC2I1 DYNLT2 DYRK3 DYSF DZIP1L E2F2 E4F1 EEA1 EEFSEC EEIG1 EEPD1 EFEMP1 EFHC1 EFNA4 EFTUD2 EGFL8 EGFR EGR2 EHD2 EI24 EIF2B4 EIF3C EIF4A3 EIF4E2 EIF5 ELAC2 ELMO3 ELOVL3 EMC1 EMC2 EME2 EMILIN2 EML1 ENO3 EOLA2 EP400 EPB41L1 EPB41L4A EPB41L5 EPC1 EPHA1 EPHA3 EPHA4 EPHB4 EPN2 EPN3 EPPK1 EPS8L1 EPS8L2 ERAS ERBB2 ERC1 ERICH3 ERICH5 ERMARD ERMP1 ETV3 ETV7 EXOC4 EXOC6B EXOSC3 EXOSC4 EXT1 EZH1 EZH2 EZR F11R F13B F7 F8A1 FAAH2 FAAP100 FADD FADS1 FADS3 FAHD1 FAM110A FAM110C FAM120B FAM124B FAM174B FAM181A FAM194C FAM209A FAM209B FAM241B FAM53B FAM8A1 FAM90A1 FAM90A7 FANCC FANCE FAP FASN FASTKD2 FAT1 FAT2 FAXC FBXL15 FBXL2 FBXO16 FBXO34 FBXO41 FBXO46 FBXW10 FBXW7 FCSK FDFT1 FERMT3 FES FGD3 FGF18 FGF7 FGF8 FGF9 FGFR2 FHIP2B FHOD1 FIGNL1 FIP1L1 FKBP15 FKTN FN3KRP FNBP1L FNDC3B FOS FOSB FOXA1 FOXD2 FOXD4 FOXL2 FPGT FRAS1 FRK FRMD5 FRMD8 FRZB FUNDC2 FUT1 FUT3 FUT4 FYCO1 FZD1 FZD2 FZD5 FZR1 GAA GAB2 GABBR1 GABPB1 GABRQ GAGE7 GAK GANAB GARIN1B GARIN4 GAST GATA3 GATD1 GATM GBA1 GCC1 GCG GCKR GCM1 GCN1 GCNA GCNT1 GDA GDF9 GEM GEMIN4 GEMIN7 GEMIN8 GIMAP7 GIN1 GJA3 GJA4 GJB2 GJB7 GJD3 GK5 GLCCI1 GLI2 GMFG GMIP GMPPA GMPPB GMPS GNAI1 GNAL GNAZ GNG13 GNLY GOLPH3L GON7 GP5 GPAA1 GPATCH4 GPBAR1 GPD1L GPHB5 GPLD1 GPR39 GPRC5A GPRC5B GPRIN1 GRIPAP1 GRK6 GRM2 GRN GRWD1 GSDMD GTF2H4 GTPBP1 GTPBP4 GUCY1B1 GUCY2C GUSB GYS1 GZMM H1-7 HACL2 HAMP HARS2 HAS3 HBEGF HCLS1 HCN3 HCST HDAC6 HDHD3 HEATR1 HEATR9 HECTD3 HEPACAM2 HESX1 HEXIM2 HEY1 HFE HGS HHAT HIP1R HKDC1 HLA-DMB HLCS HMGCL HOMEZ HOOK2 HOXA7 HOXB4 HOXB6 HOXB7 HP HP1BP3 HPDL HPR HPS3 HPS4 HPS6 HPSE HPX HR HRG HRH1 HS1BP3 HS3ST1 HSD11B2 HSD17B14 HSF2 HSFX1 HSP90B1 HSPA1A HSPA4 HSPA6 HSPA9 HTR5A HTRA4 HYAL4 HYDIN HYLS1 ICAM2 ICAM4 ICAM5 ID1 ID3 IDI2 IDO2 IDS IFFO1 IFI27 IFI44L IFITM1 IFNA21 IFNA4 IFNA8 IFNB1 IFNL1 IFNL2 IFNL3 IFT122 IFT140 IFT38 IFT54 IFT70A IGDCC3 IGF2R IGFBP3 IGLON5 IKBKG IL13 IL17C IL17F IL17RD IL22RA1 IL27 IL4 IL6 IL6R ILF3 IMMP1L INAVA INCENP INF2 INHBA INO80 INPP4A INSL5 INTS4 INTS6 IPO4 IPO8 IPPK IQSEC1 IRAK3 ISCA2 ITGA10 ITGA2 ITGA3 ITGAE ITGB1BP2 ITGB4 ITGB7 ITGBL1 ITIH4 ITLN2 ITPR3 ITPRIPL2 IVNS1ABP JAG1 JAG2 JAML JAZF1 JDP2 JMJD4 JMJD7 JMJD7-PLA2G4B JPT1 JUP KANSL1L KBTBD11 KBTBD8 KCND3 KCNK5 KCNN4 KCNRG KCNS1 KCTD14 KCTD19 KCTD3 KDF1 KIAA0319 KIAA1328 KIAA1549L KICS2 KIDINS220 KIF12 KIF13A KIF13B KIF15 KIF16B KIF18A KIF20B KIF24 KIF25 KIF5C KIFAP3 KIR3DL3 KLC1 KLF10 KLF12 KLF3 KLF4 KLHDC2 KLHDC4 KLHL17 KLHL22 KLHL25 KLHL29 KLHL9 KLK10 KLRC1 KLRC4 KMT5B KNOP1 KNSTRN KRABD3 KREMEN2 KRT18 KRT19 KRT23 KRT24 KRT25 KRT26 KRT27 KRT28 KRT31 KRT33B KRT34 KRT36 KRT37 KRT4 KRT76 KRT80 KRT9 KRTAP5-8 KRTDAP L1CAM LAD1 LAG3 LAMB1 LAMB2 LAMB3 LAMC1 LARP1 LARS2 LASP1 LCA5L LCMT2 LCOR LDHA LDHAL6B LDHC LDHD LDLRAD1 LEAP2 LHFPL2 LHFPL4 LHX6 LIAT1 LIF LIG1 LILRA1 LIMD1 LMCD1 LMLN LMNA LMNB1 LMO2 LONP1 LONP2 LONRF2 LOXL2 LOXL3 LPA LPAR2 LPAR5 LPIN1 LPIN2 LPP LRBA LRFN3 LRIG3 LRP11 LRP4 LRP8 LRRC14 LRRC15 LRRC2 LRRC27 LRRC56 LRRC57 LRRC61 LRRC75B LRRK1 LRRN3 LSMEM1 LSMEM2 LSS LST1 LTBP1 LTBP3 LURAP1L LY6G5C LY75 LYG2 LYPD6 LYSMD1 LYSMD4 MACROH2A2 MAFB MAFK MAGEA9 MAGED1 MAGED4B MAGI1 MAK MAN1B1 MAN2A1 MANBA MAP1B MAP2K5 MAP3K14 MAP3K6 MAP3K8 MAPK7 MARCKS MARF1 MARS2 MATCAP1 MATN4 MBD4 MBOAT1 MBP MBTPS2 MCAM MCAT MCCC1 MCM5 MCPH1 MCRS1 MEAK7 MED12 MED16 MED20 MED4 MED7 MEDAG MEGF8 MEIG1 MELTF MET METRNL METTL1 METTL6 MFSD6 MGARP MGRN1 MIA2 MICALL1 MICALL2 MID2 MIEF2 MINDY1 MISP MLYCD MMRN2 MMS19 MNS1 MOGAT1 MON2 MORC2 MORN4 MOV10 MPI MPND MPP2 MPP4 MPP7 MRM3 MROH1 MROH6 MRPL14 MRPL46 MRPL49 MRPS18A MRPS26 MRPS30 MRTFA MRTFB MSANTD4 MSH4 MSH6 MSMB MST1R MSTO1 MSX1 MTERF1 MTERF2 MTG1 MTMR4 MTR MTREX MTSS1 MTSS2 MTTP MUCL3 MUS81 MVK MVP MXD1 MYADM MYBPC3 MYCBPAP MYH10 MYH11 MYH3 MYH9 MYO18A MYO1B MYO1D MYO1E MYO9B MYOZ3 MYRFL N4BP2L2 NACAD NAGLU NANOS1 NAT10 NBEA NBEAL2 NBR1 NCAM1 NCAPH NCBP3 NCDN NCF1 NCLN NCOA5 NCOA7 NCOR2 NDRG4 NDST2 NDUFS2 NEBL NECAP1 NEIL1 NEIL3 NEK1 NEK11 NELFA NELFB NFKBIA NGEF NHS NHSL3 NIBAN1 NIF3L1 NIN NLE1 NLN NLRX1 NMD3 NME5 NMNAT3 NNT NOC3L NOL3 NOL4L NOL6 NOL7 NOMO1 NOP16 NOXA1 NPC1L1 NPEPPS NPFF NPHP4 NPR2 NPTX1 NR3C2 NR4A2 NR4A3 NRBP2 NRXN2 NSDHL NSUN3 NSUN7 NT5DC3 NTN1 NUDCD1 NUDCD3 NUDT16 NUDT18 NUDT6 NUMB NUP107 NUP133 NUP210 NUP210L NUP35 NUP85 NUP98 NXF1 NXT2 OAS2 OAS3 OBSL1 ODAD4 OFD1 OGDHL OGT OIP5 OPA3 OPHN1 OPLAH OR1F1 OR2A7 OR2C1 OR52K2 OR5L2 OR8D1 ORAI3 OSBPL2 OSBPL5 OSM OTOL1 OTULINL OVOL1 OVOL2 OXLD1 OXNAD1 OXSR1 P2RY2 P4HB P4HTM PAAF1 PABIR1 PABPC1L PACSIN3 PADI1 PAFAH1B1 PAGE2 PAGR1 PANK4 PAOX PAPLN PAQR9 PARP16 PARP2 PARP4 PARS2 PBLD PBXIP1 PCCA PCDH1 PCDH9 PCDHAC2 PCDHB15 PCDHGB4 PCDHGB6 PCF11 PCGF3 PCM1 PCSK4 PCSK9 PCYOX1 PCYOX1L PDCD10 PDE4B PDE4DIP PDE6G PDGFB PDHB PDK2 PDLIM4 PEAR1 PELI3 PER2 PEX11A PEX11B PEX12 PEX14 PEX26 PF4 PFAS PFKFB3 PFKP PGAP4 PGBD1 PGBD3 PGBD5 PGF PGK1 PGM2 PGM3 PGM5 PGPEP1 PHF3 PHF8 PHLDA3 PHLDB1 PHLDB3 PHRF1 PI3 PI4KB PIAS3 PIGC PIGL PIGO PIGQ PIGZ PIK3C3 PIK3CD PILRB PISD PITPNC1 PITPNM2 PKP3 PLA2G10 PLA2G4C PLAT PLCE1 PLCL2 PLCXD1 PLD1 PLEKHA5 PLEKHA7 PLEKHG1 PLEKHG2 PLEKHG3 PLEKHG4 PLEKHH2 PLEKHJ1 PLEKHM1 PLEKHN1 PLGLB1 PLK3 PLPP3 PLPP6 PLXNA1 PLXNB1 PMAIP1 PMEPA1 PML PMM2 PMPCA PMPCB PNMA8A PNMT PNO1 PNPLA6 POFUT2 POLA2 POLD3 POLG2 POLH POLI POLR3C POPDC2 POT1 POTEB POTED POU6F1 PPARD PPARGC1A PPBP PPFIA4 PPFIBP1 PPFIBP2 PPL PPM1D PPM1K PPP1R10 PPP1R12B PPP1R3E PPP1R8 PPP1R9A PPP2R3A PPP3CC PPP4R2 PPP5C PPT2 PPWD1 PRDM6 PREB PRELID3A PRKAB1 PRKCA PRKCSH PRKCZ PRKD1 PRKDC PRKX PRMT2IP PRMT6 PROM2 PRORP PRPF18 PRPF6 PRPH PRR12 PRRT2 PRSS36 PRSS8 PSD4 PSIP1 PSKH1 PSME4 PSRC1 PTBP1 PTCD1 PTCD2 PTGFR PTH2 PTPN22 PTPN23 PTPRF PTPRK PTPRM PTPRU PTRH2 PTX3 PUF60 PUM3 PUS3 PVR PWP1 PWP2 PXMP4 PYCR3 PYDC1 PYGB PYGM PYGO2 QPCTL QSOX1 QTGAL R3HCC1L RAB11FIP1 RAB11FIP4 RAB20 RAB33A RAB35 RAB40C RAB5B RABGGTA RAD18 RAD50 RADIL RAG1 RAI1 RAPGEF5 RAPH1 RARG RASA1 RASAL1 RASGRP1 RASGRP2 RASL10A RASL11A RASSF4 RASSF7 RAX RBBP6 RBBP9 RBM15 RBM45 RBM48 RBPMS2 RCAN3 RCBTB1 RCCD1 RCL1 RDH14 RDX RECQL5 REEP2 REM2 REPS1 RETREG2 RETSAT RFC3 RFESD RFFL RFPL1 RFPL3 RFTN1 RFX2 RFXAP RHBDD1 RHBDF1 RHCG RHEBL1 RHOBTB2 RHOG RHOH RHPN1 RIBC1 RIC8A RIN3 RIOX1 RIOX2 RIPK3 RIPOR3 RLN1 RMDN3 RMND5B RNASEL RND1 RNF151 RNF19B RNF214 RNF215 RNF31 RNF43 RNFT2 RNH1 ROPN1L RPA4 RPAP3 RPGRIP1L RPUSD4 RRAD RRBP1 RRM2 RRP1 RRP12 RRS1 RSPH10B RSPH3 RSRP1 RTEL1 RTKN RTL6 RTN4IP1 RTTN RUFY1 RUSF1 RWDD2A RWDD2B RYBP S100A5 S100A7 S1PR2 SAC3D1 SACK1F SACK1H SACS SAG SALL2 SAMD10 SAMD12 SAMD9 SAMTOR SARS2 SASS6 SAYSD1 SBF1 SBF2 SCAMP4 SCAND3 SCARF1 SCD5 SCFD2 SCGB1D1 SCGN SCNN1A SCNN1D SCRN1 SCRN2 SCYL3 SDF2L1 SDHA SDK1 SDR42E1 SEC14L2 SEC22A SEC23IP SEC24A SEC31B SECISBP2 SELE SELPLG SEMA3E SEMA4F SERPINA3 SERPINA4 SERPINA5 SERPINB1 SERPINB9 SERPINC1 SETD4 SEZ6L2 SF3B3 SFI1 SFT2D2 SFXN2 SGPP2 SGTB SH2D4A SH2D6 SH3BP5 SH3GL2 SH3PXD2B SH3RF1 SH3TC2 SHANK1 SHC1 SHC4 SHMT1 SIDT2 SIK2 SIL1 SIMC1 SIPA1 SIPA1L3 SIRAL1 SIX4 SKIC2 SLAIN1 SLC10A7 SLC12A2 SLC12A3 SLC12A4 SLC12A7 SLC12A9 SLC16A3 SLC16A5 SLC16A9 SLC19A1 SLC1A1 SLC1A3 SLC1A5 SLC20A1 SLC20A2 SLC22A15 SLC24A1 SLC25A12 SLC25A27 SLC25A29 SLC25A35 SLC25A42 SLC26A11 SLC27A2 SLC27A4 SLC28A1 SLC29A3 SLC2A1 SLC2A12 SLC2A14 SLC33A2 SLC35D1 SLC35F3 SLC35F6 SLC36A1 SLC37A2 SLC38A10 SLC38A12 SLC38A9 SLC40A1 SLC43A2 SLC45A3 SLC45A4 SLC49A4 SLC4A11 SLC4A3 SLC4A4 SLC4A5 SLC52A2 SLC52A3 SLC5A11 SLC60A1 SLC60A2 SLC66A2 SLC7A1 SLCO4A1 SMAD3 SMARCA1 SMARCA4 SMARCD1 SMC2 SMC5 SMG6 SMIM8 SMNDC1 SMYD4 SNAI1 SNAP47 SNCB SND1 SNRNP200 SNTB1 SNX11 SNX21 SNX31 SNX33 SOAT2 SOCS2 SOCS6 SORT1 SOS2 SOST SP1 SP3 SPACDR SPATA6L SPATA7 SPATS1 SPC24 SPC25 SPDYA SPEF2 SPG11 SPIN2B SPIRE2 SPMAP1 SPNS2 SPOCK2 SPRED1 SPRED2 SPRYD3 SPRYD4 SPSB2 SPSB3 SPTAN1 SPTBN1 SQLE SQSTM1 SRBD1 SREBF1 SRGN SRPK2 SRPX2 SST ST3GAL1 ST6GALNAC5 STAM STAR STARD4 STAT6 STEAP4 STK11IP STK24 STK39 STOML1 STOML3 STPG4 STRADA STRIP1 STX18 STX5 STXBP1 SUCLA2 SUPT6H SUV39H1 SV2A SV2B SYCP3 SYNGR2 SYNM SYNPO2L SYT8 SYTL1 SYTL3 SYTL4 TAC3 TACC2 TACSTD2 TAF11 TAF1L TAL2 TANC1 TANC2 TANGO6 TARDBP TASP1 TBC1D13 TBC1D2 TBC1D22A TBC1D24 TBC1D25 TBC1D3B TBC1D4 TBC1D5 TBCD TBL2 TBX2 TBX21 TBX3 TCAF1 TCAP TCHP TCIRG1 TCL1B TDP1 TDRKH TEAD4 TEDC1 TEK TENT4B TENT5A TENT5C TEP1 TFAP2A TFCP2L1 TFF1 TFRC TG TGFBI TGIF2 THAP7 THEM6 THRB THSD4 THUMPD3 TICRR TIGD2 TIGD3 TIGD5 TIMM10B TINF2 TJP3 TLCD1 TLN1 TLR1 TLR2 TM2D3 TM7SF2 TMC4 TMC5 TMC6 TMC7 TMC8 TMCO2 TMCO4 TMCO6 TMED6 TMEM101 TMEM106A TMEM115 TMEM120B TMEM125 TMEM127 TMEM131L TMEM139 TMEM161B TMEM163 TMEM168 TMEM174 TMEM177 TMEM184A TMEM185A TMEM187 TMEM198 TMEM203 TMEM250 TMEM268 TMEM31 TMEM40 TMEM43 TMEM44 TMEM45B TMEM63A TMEM65 TMEM79 TMEM94 TMOD4 TMPRSS11B TMPRSS11F TMSB15B TMT1A TMT1B TMUB2 TNF TNFAIP1 TNFAIP3 TNFRSF10C TNFRSF19 TNFSF11 TNFSF13B TNFSF14 TNFSF15 TNIK TNIP1 TNN TNNT2 TNS3 TOMM20L TOP3A TOR4A TP53BP2 TP53RK TPCN1 TRA2A TRADD TRAF2 TRAF5 TRAF6 TRAM1L1 TRAM2 TRAPPC11 TRAPPC12 TRAPPC9 TRERF1 TRHDE TRIB3 TRIM24 TRIM27 TRIM32 TRIM34 TRIM41 TRIM43 TRIM45 TRIM47 TRIM49 TRIM68 TRIM69 TRIM9 TRIP12 TRIP6 TRIT1 TRMO TRMT10C TRMT2A TRMT61A TRPC4AP TRPM4 TRPV4 TRRAP TSKU TSLIG3A TSPAN14 TSPYL1 TST TTC12 TTC13 TTC23 TTC27 TTC32 TTC39A TTC9B TTF2 TTLL12 TTPAL TUBGCP5 TUBGCP6 TULP2 TULP4 TWF2 TXNDC16 TXNRD2 TYROBP UBASH3B UBE2Q1 UBE4A UBN1 UBP1 UBQLN1 UBR3 UBR4 UCK2 ULK4 UMOD UMPS UNC13B UNC5CL UPF1 UPRT USP18 USP20 USP31 USP35 USP44 USP5 USP54 UTP15 UTRN UVSSA VAV2 VAV3 VCP VDR VEZT VHLL VILL VIPAS39 VMAC VPS13C VPS16 VPS33A VPS37B VPS52 VPS53 VSIG2 VWA3A WASHC4 WDFY2 WDHD1 WDR24 WDR43 WDR49 WDR54 WDR6 WDR7 WDR90 WDR91 WFDC12 WFIKKN2 WFS1 WNK2 WNT7B WRN WWC1 WWP2 XKR8 XYLT2 YDJC YJU2 YLPM1 ZACN ZBED4 ZBP1 ZBTB1 ZBTB21 ZBTB3 ZBTB4 ZBTB40 ZBTB43 ZBTB46 ZBTB47 ZBTB48 ZBTB6 ZC3HAV1 ZC4H2 ZCCHC10 ZCCHC8 ZDHHC18 ZDHHC22 ZFAT ZFP2 ZFP69B ZFYVE26 ZFYVE27 ZGPAT ZIC4 ZKSCAN7 ZMYM1 ZMYND19 ZNF112 ZNF140 ZNF142 ZNF165 ZNF189 ZNF19 ZNF195 ZNF207 ZNF214 ZNF215 ZNF227 ZNF239 ZNF251 ZNF276 ZNF283 ZNF318 ZNF319 ZNF33B ZNF35 ZNF354B ZNF365 ZNF41 ZNF416 ZNF425 ZNF426 ZNF438 ZNF445 ZNF449 ZNF469 ZNF48 ZNF484 ZNF492 ZNF503 ZNF512 ZNF516 ZNF527 ZNF530 ZNF547 ZNF556 ZNF560 ZNF563 ZNF57 ZNF584 ZNF585A ZNF585B ZNF589 ZNF606 ZNF613 ZNF619 ZNF622 ZNF623 ZNF625 ZNF626 ZNF628 ZNF629 ZNF641 ZNF653 ZNF654 ZNF672 ZNF691 ZNF697 ZNF70 ZNF706 ZNF707 ZNF76 ZNF764 ZNF778 ZNF783 ZNF790 ZNF839 ZNF91 ZNRF1 ZRANB3 ZRSR2 ZSCAN20 ZSCAN21 ZSCAN26 ZSCAN31 ZSWIM1 ZSWIM3 ZW10
Column: Table_1.xlsx-commeGene_H5N1_24H-A2LD1
Caption: h post-infection (hpi). In addition, at 24 hpi, there were 66 overlapping DEGs ( **Supplementary File 1**)  Click here for additional data file

Paper: PMC8337049
